Paper: PMC11450433
Source: Rummagene, which extracts columns of genes from supplementary tables. Genes are given as human symbols even where the study used another organism, and not in the table's order.

Column: mmr-30-06-13338.nxml-Table_III-Targets
Genes (5): ALB, CASP3, MMP9, IL6, AKT1
